Paper: PMC11636100
Source: Rummagene, which extracts columns of genes from supplementary tables. Genes are given as human symbols even where the study used another organism, and not in the table's order.

Column: mmc1.xlsx-Sheet2-Unnamed_1
Genes (556): ACKR3, ADM, ADORA2A, ADORA2B, AHR, AIM2, AK4, AKAP12, ALDOA, ALDOB, ALDOC, AMPD3, ANGPTL4, ANKZF1, ANXA1, ANXA2, ATF3, ATP7A, B2M, B3GALT6, B4GALNT2, BCAN, BCL2, BGN, BHLHE40, BLNK, BMP1, BMP10, BMP15, BMP2, BMP2K, BMP3, BMP4, BMP5, BMP6, BMP7, BMP8A, BMP8B, BMPER, BMPR1A, BMPR1B, BMPR2, BNIP3L, BRS3, BST2, BTG1, BTLA, BTNL2, CA12, CASP6, CAV1, CAVIN1, CAVIN3, CCL1, CCL11, CCL13, CCL14, CCL15, CCL16, CCL17, CCL18, CCL2, CCL20, CCL21, CCL22, CCL23, CCL24, CCL25, CCL26, CCL27, CCL28, CCL3, CCL3L1, CCL3L3, CCL4, CCL4L1, CCL5, CCL7, CCL8, CCN1, CCN2, CCN5, CCND1, CCNG2, CCR1, CCR10, CCR2, CCR3, CCR4, CCR5, CCR6, CCR7, CCR8, CCR9, CCRL2, CD14, CD160, CD19, CD2, CD200, CD200R1, CD226, CD244, CD27, CD274, CD276, CD28, CD40, CD40LG, CD44, CD48, CD58, CD70, CD80, CD86, CD8B, CDKN1A, CDKN1B, CDKN1C, CHST2, CHST3, CITED2, COL5A1, CP, CSF1, CSF1R, CSF2, CSF2RA, CSF2RB, CSF3, CSF3R, CSRP2, CTLA4, CX3CL1, CX3CR1, CXCL1, CXCL10, CXCL11, CXCL12, CXCL13, CXCL14, CXCL16, CXCL17, CXCL2, CXCL3, CXCL5, CXCL6, CXCL8, CXCL9, CXCR1, CXCR2, CXCR3, CXCR4, CXCR5, CXCR6, DCN, DDIT3, DDIT4, DDX4, DPYSL4, DTNA, DUSP1, EDN2, EFNA1, EFNA3, EGFR, ENO1, ENO2, ENO3, EPO, EPOR, ERO1A, ERRFI1, ETS1, EXT1, F3, FAM162A, FBP1, FOS, FOSL2, FOXO3, GAA, GALK1, GAPDH, GAPDHS, GBE1, GCK, GCNT2, GLRX, GNLY, GPC1, GPC3, GPC4, GPI, GPR146, GRHPR, GYS1, GZMA, GZMB, HACL2, HAS1, HAVCR2, HDLBP, HEXA, HFE, HHLA2, HK1, HK2, HLA-A, HLA-B, HLA-C, HLA-DMA, HLA-DMB, HLA-DOA, HLA-DOB, HLA-DPA1, HLA-DPB1, HLA-DQA1, HLA-DQA2, HLA-DQB1, HLA-DQB2, HLA-DRA, HLA-DRB1, HLA-DRB5, HLA-E, HLA-F, HLA-G, HMOX1, HOXB9, HS3ST1, HSPA5, ICAM1, ICOS, ICOSLG, IDO1, IDO2, IDS, IER3, IFIT1, IFIT2, IFIT3, IFITM3, IFNA1, IFNA10, IFNA13, IFNA14, IFNA16, IFNA17, IFNA2, IFNA21, IFNA4, IFNA5, IFNA7, IFNA8, IFNAR1, IFNAR2, IFNB1, IFNE, IFNG, IFNGR1, IFNGR2, IFNK, IFNL1, IFNL2, IFNL3, IFNLR1, IFNW1, IGFBP1, IGFBP3, IL10, IL10RA, IL10RB, IL11, IL11RA, IL12A, IL12B, IL12RB1, IL12RB2, IL13, IL13RA1, IL13RA2, IL15, IL15RA, IL16, IL17B, IL17C, IL17D, IL17F, IL17RA, IL17RB, IL17RC, IL17RD, IL17RE, IL17REL, IL18, IL18BP, IL18R1, IL18RAP, IL19, IL1A, IL1B, IL1R1, IL1R2, IL1RAP, IL1RAPL1, IL1RAPL2, IL1RN, IL2, IL20, IL20RA, IL20RB, IL21, IL21R, IL22, IL22RA1, IL22RA2, IL23A, IL23R, IL24, IL25, IL26, IL27, IL27RA, IL2RA, IL2RB, IL2RG, IL3, IL31RA, IL32, IL33, IL33R, IL34, IL36A, IL36B, IL36G, IL36R, IL36RN, IL37, IL38, IL3RA, IL4, IL4I1, IL4R, IL5, IL5RA, IL6, IL6R, IL6ST, IL7, IL7R, IL9R, ILDR1, ILDR2, ILF2, ILF3, ILK, ILKAP, INHA, IRF1, IRF7, IRS2, ISG15, ISG20, ITGA2, JMJD6, JUN, KDELR3, KDM3A, KIF5A, KIR3DL1, KLF6, KLF7, KLHL24, LAG3, LAIR1, LALBA, LARGE1, LDHA, LDHC, LGALS9, LGMN, LOX, LXN, MAFF, MAP3K1, MIF, MMP7, MT1E, MT2A, MX1, MX2, MXI1, MYH9, NAGK, NCAN, NDRG1, NDST1, NDST2, NECTIN3, NEDD4L, NFIL3, NOCT, NOX1, NR3C1, NRP1, OAS1, OAS2, OAS3, P4HA1, P4HA2, PAM, PCK1, PDCD1, PDCD1LG2, PDGFB, PDK1, PDK3, PFKFB3, PFKL, PFKP, PGAM2, PGF, PGK1, PGM1, PGM2, PHKG1, PIM1, PKLR, PKP1, PLA2G2A, PLA2G2D, PLAC8, PLAT, PLAUR, PLIN2, PNRC1, PPARG, PPARGC1A, PPFIA4, PPP1R15A, PPP1R3C, PRDX5, PRF1, PRKCA, PTGES, PTGS2, PYGM, RBPJ, REL, RETNLB, RORA, RRAGD, RSAD2, S100A4, SAP30, SCARB1, SDC2, SDC3, SDC4, SELENBP1, SELP, SERPINE1, SIAH2, SLAMF1, SLC25A1, SLC2A1, SLC2A3, SLC2A5, SLC37A4, SLC6A6, SRPX, STAT1, STBD1, STC1, STC2, SULT2B1, TAP1, TBX21, TES, TGFA, TGFB1, TGFB1I1, TGFB2, TGFB3, TGFBI, TGFBR1, TGFBR2, TGFBR3, TGFBRAP1, TGM2, TIGIT, TIPARP, TIPE1, TIPE2, TIPE3, TIRAP, TKTL1, TLR2, TMEM45A, TMIGD2, TNF, TNFAIP1, TNFAIP3, TNFAIP6, TNFAIP8, TNFRSF10A, TNFRSF10B, TNFRSF10C, TNFRSF10D, TNFRSF11A, TNFRSF11B, TNFRSF12A, TNFRSF13B, TNFRSF13C, TNFRSF14, TNFRSF17, TNFRSF18, TNFRSF19, TNFRSF1A, TNFRSF1B, TNFRSF21, TNFRSF25, TNFRSF4, TNFRSF6B, TNFRSF8, TNFRSF9, TNFSF10, TNFSF11, TNFSF12, TNFSF12-TNFSF13, TNFSF13, TNFSF13B, TNFSF14, TNFSF15, TNFSF18, TNFSF4, TNFSF8, TNFSF9, TPBG, TPD52, TPI1, TPO, TPST2, UGP2, VEGFA, VHL, VIM, VLDLR, VSIR, VTCN1, WSB1, XCL1, XCL2, XPNPEP1, ZFP36, ZNF292
